Source: Rummagene, which extracts columns of genes from supplementary tables. Genes are given as human symbols even where the study used another organism, and not in the table's order.

Genes (7): ANPEP CD24 CD44 DLK1 EPCAM PROM1 THY1
Column: v1.xml-Table_1-Marker

Paper: PMC6612304
